Paper: PMC10315166
Gene lists read by software from the paper's tables and supplementary files (Rummagene). Names were converted to human gene symbols, whatever the organism studied; row order is not kept.

Column: MCO2-4-e311.pdf-2-Gene
Genes (5): ATG16L1, IRGM, ATG16L2, ULK1, LRRK2

Column: MCO2-4-e311.pdf-3-Gene
Genes (8): CLEC16A, MTMR3, IRGM, DRAM1, ATG16L2, MAP1LC3B, ATG7, ATG5
